Paper: PMC10613383
Source: Rummagene, which extracts columns of genes from supplementary tables. Genes are given as human symbols even where the study used another organism, and not in the table's order.

Column: 12864_2023_9693_MOESM3_ESM.xlsx-Sheet1-1_152900000-154020000
Caption: used DEGEF to identify clusters of upregulated and of downregulated genes in T cells **2**  Additional file 3: Supplementary Table 2. Clusters of downregulation observed 24 hours after TCR activation in CD4+ T cells. Each column represents one cluster. The first row in each column reports the cluster’s genomic coordinates. The second row reports the lowest FDR within the cluster. Each of the following rows reports a gene within the cluster, with differentially expressed genes starred
Genes (17): CHTOP, CREB3L4, DENND4B, GATAD2B, ILF2, JTB, NUP210L, RAB13, S100A1, S100A13, S100A4, S100A5, S100A6, S100A8, S100A9, SLC39A1, SNAPIN

Column: 12864_2023_9693_MOESM3_ESM.xlsx-Sheet1-1_159440000-160480000
Genes (13): COPA, DCAF8, DUSP23, FCRL6, IGSF8, KCNJ10, NCSTN, NHLH1, PEA15, PEX19, PIGM, SLAMF8, TAGLN2

Column: 12864_2023_9693_MOESM3_ESM.xlsx-Sheet1-3_13480000-14540000
Genes (6): CHCHD4, GRIP2, LSM3, SLC6A6, TMEM43, XPC

Column: 12864_2023_9693_MOESM3_ESM.xlsx-Sheet1-6_88600000-89740000
Genes (9): ANKRD6, GABRR2, LYRM2, MDN1, PM20D2, RNGTT, RRAGD, SRSF12, UBE2J1

Column: 12864_2023_9693_MOESM3_ESM.xlsx-Sheet1-8_122300000-123500000
Genes (9): ATAD2, C8orf76, DERL1, NTAQ1, SACK1A, TBC1D31, ZHX1, ZHX1-C8orf76, ZHX2

Column: 12864_2023_9693_MOESM3_ESM.xlsx-Sheet1-11_64440000-65500000
Genes (26): ARL2, CAPN1, CATSPERH, CDC42EP2, CDCA5, DPF2, EHD1, FAU, FRMD8, MAJIN, MAP4K2, MEN1, MRPL49, NAALADL1, NRXN2, POLA2, PPP2R5B, SAC3D1, SF1, SNX15, SYVN1, TIGD3, TM7SF2, VPS51, ZFPL1, ZNHIT2

Column: 12864_2023_9693_MOESM3_ESM.xlsx-Sheet1-12_52120000-53500000
Genes (18): AAAS, CSAD, EIF4B, ESPL1, ITGB7, KRT18, KRT73, MAP3K12, MYG1, PCBP2, PFDN5, PRR13, RARG, SLC61A1, SP1, SPRYD3, TNS2, ZNF740

Column: 12864_2023_9693_MOESM3_ESM.xlsx-Sheet1-14_74800000-76240000
Genes (18): ACYP1, BATF, DLST, EIF2B2, ERG28, FLVCR2, GPATCH2L, IFT43, JDP2, MLH3, NEK9, PGF, PROX2, RPS6KL1, TGFB3, TMED10, TTLL5, ZC2HC1C

Column: 12864_2023_9693_MOESM3_ESM.xlsx-Sheet1-19_34780000-35780000
Genes (24): ARHGAP33, ATP4A, CD22, COX6B1, ETV2, FXYD5, GRAMD1A, HAMP, HAUS5, IGFLR1, KMT2B, LGI4, LIN37, LSR, PROSER3, PSENEN, RBM42, SCN1B, TMEM147, U2AF1L4, USF2, ZBTB32, ZNF30, ZNF792

Column: 12864_2023_9693_MOESM3_ESM.xlsx-Sheet1-19_40700000-41800000
Genes (14): ACTMAP, AXL, B3GNT8, B9D2, BCKDHA, CCDC97, DMAC2, EXOSC5, HNRNPUL1, ITPKC, RAB4B, SNRPA, TGFB1, TMEM91

Column: 12864_2023_9693_MOESM4_ESM.xlsx-Sheet1-1_159000000-160000000
Caption: separately in upregulated and downregulated modes (see Supplementary Text Sect. 9.2 and Supplementary Table **3**)  Additional file 4: Supplementary Table 3. Clusters of mixed differential gene expression observed 24 hours after TCR activation in CD4+ T cells. Each column represents one cluster. The first row in each column reports the cluster’s genomic coordinates. The second row reports the lowest FDR within the cluster. Each of the following rows reports a gene within the cluster
Genes (8): AIM2, CFAP45, DUSP23, FCRL6, IGSF9, KCNJ10, SLAMF8, TAGLN2

Column: 12864_2023_9693_MOESM4_ESM.xlsx-Sheet1-4_121800000-123400000
Genes (12): ADAD1, AFG2A, BBS12, BBS7, BLTP1, CCNA2, EXOSC9, FGF2, IL2, IL21, NUDT6, SPRY1

Column: 12864_2023_9693_MOESM4_ESM.xlsx-Sheet1-5_131200000-133000000
Genes (22): ACSL6, AFF4, CCNI2, CDC42SE2, CSF2, FNIP1, GDF9, IL13, IL3, IL4, IL5, IRF1, KIF3A, LEAP2, P4HA2, RAD50, RAPGEF6, SEPTIN8, SLC22A4, SLC22A5, UQCRQ, ZCCHC10

Column: 12864_2023_9693_MOESM4_ESM.xlsx-Sheet1-6_25400000-27000000
Genes (38): ABT1, BTN2A1, BTN2A2, BTN3A1, BTN3A2, BTN3A3, H1-1, H1-2, H1-3, H1-4, H1-6, H2AC4, H2AC6, H2AC7, H2AC8, H2BC10, H2BC3, H2BC4, H2BC5, H2BC6, H2BC7, H2BC8, H2BC9, H3C1, H3C6, H3C7, H3C8, H4C1, H4C2, H4C3, H4C4, H4C5, H4C6, H4C8, HFE, HMGN4, TRIM38, ZNF322

Column: 12864_2023_9693_MOESM4_ESM.xlsx-Sheet1-6_51400000-53000000
Genes (8): EFHC1, GSTA4, IL17A, IL17F, MCM3, PAQR8, TMEM14A, TRAM2

Column: 12864_2023_9693_MOESM4_ESM.xlsx-Sheet1-19_53600000-54800000
Genes (6): CNOT3, LILRB3, MBOAT7, MYADM, PRKCG, RPS9

Column: 12864_2023_9693_MOESM2_ESM.xlsx-Sheet1-8_144020000-145060000
Caption: 0.05, and quantifying each gene’s raw score as the log2(FC) in expression, we identified **1**  Additional file 2: Supplementary Table 1. Clusters of upregulation observed 24 hours after TCR activation in CD4+ T cells. Each column represents one cluster. The first row in each column reports the cluster’s genomic coordinates. The second row reports the lowest FDR within the cluster. Each of the following rows reports a gene within the cluster, with differentially expressed genes starred
Genes (26): ADCK5, ARHGAP39, C8orf82, COMMD5, CPSF1, DGAT1, GPT, HSF1, KIFC2, LRRC14, MAF1, MROH1, OPLAH, PPP1R16A, RPL8, SCX, SHARPIN, SLC33A2, VPS28, WDR97, ZFTRAF1, ZNF16, ZNF250, ZNF34, ZNF517, ZNF7
